Paper: PMC9334329
Source: Rummagene, which extracts columns of genes from supplementary tables. Genes are given as human symbols even where the study used another organism, and not in the table's order.

Column: main.nxml--Unnamed_0
Caption: ensured each partition included at least one patient with mutation for these five genes. **Table 1**  The distribution of patients and their mutation status in our datasetsNo. of PatientsMutationsKRASTP53STK11BRAFEGFRNo. of Slides
Genes (5): BRAF EGFR KRAS STK11 TP53
